Source: Rummagene, which extracts columns of genes from supplementary tables. Genes are given as human symbols even where the study used another organism, and not in the table's order.

Genes (6): ATP5PF, F2, F3, F5, F7, F8
Column: pharmaceutics-15-00606.nxml--Formulations
Caption: CBPE-PLGA NPs [18]. The composition of the different prepared CBPE-PLGA NPs is given in **Table 2**  Composition and in vitro characterization of the prepared CBPE-PLGA NPsF1F2F3F4F4-CSF5F6F7F8

Paper: PMC9964659
